Paper: PMC6175762
Source: Rummagene, which extracts columns of genes from supplementary tables. Genes are given as human symbols even where the study used another organism, and not in the table's order.

Column: WJG-24-4263.nxml--Gene_name
Caption: United States was used to perform the qRT-PCR analysis. The reaction was performed using **1**  Primer sequences of pancreatic-duodenal homeobox-1 (PDX1) and heat shock protein (HSP) genes used in the RT-PCR analysisPDX1GAPDHHSPA2HSPA6HSPA8HSPA1BHSPA1LHSP27HSP60
Genes (8): GAPDH HSPA1B HSPA1L HSPA2 HSPA6 HSPA8 HSPD1 PDX1
